Paper: PMC9584396
Gene lists read by software from the paper's tables and supplementary files (Rummagene). Names were converted to human gene symbols, whatever the organism studied; row order is not kept.

Column: pone.0275683.s001.docx-0-Gene
Caption: IBS-derived RNA, as well as control RNA from an aggregate of eight asymptomatic patients (**S1 Table**)  Complete 29 genes tested by RT-qPCR.Complete 29 genes tested in RT-qPCR analysis compared to IBS Microarray values. Genes with a minimum of 2 replicates are graphically reported in Fig 2. Fold change reported in IBS Microarray and RT-qPCR data relative to pooled control patients.(DOCX)  Click here for additional data file
Genes (30): CD36, DUOX2, EPHA3, FHL1, FLRT3, FLT4, FOLR2, GABRR1, GC, HAS1, HTR3A, HTR4, MAOA, MBD2, MMP26, MUC20, NFKB1, PPARD, PSEN1, SLC19A1, SLC6A11, SLC6A4, SLC9A4, SNX10, TDRD6, TNFSF18, TNXB, TRIP13, VIP, VSIG2
